Paper: PMC3459422 (part 6 of 8)
Source: Rummagene, which extracts columns of genes from supplementary tables. Genes are given as human symbols even where the study used another organism, and not in the table's order.

Column: gmb-35-3-693-suppl1.xls-genes_differential_expressed-Unnamed_89
Caption: derived from the same laboratory and donor animals of the same sex (Table 1). **Table S1 (Supplementary material)**
Genes (1914): CDH1, PCDH17, KLF9, H2BC12, SLC44A2, CDH8, TCERG1, ARHGAP6, AMOTL1, KLHDC8A, ZNF117, REPS1, CA11, MMAA, H4C2, KIZ, DAZL, HNRNPL, EIF4B, ZNF624, IL17RD, TMEM169, MRE11, WDR1, PLVAP, CNTNAP2, DKK2, UBE3D, SMYD2, IRX1, SLC12A2, IKZF1, TSPAN12, FNBP4, RAB33A, ADAM19, RAP1GDS1, CCDC80, HOXB8, PCM1, NME5, BUB1, SEMA6D, CD44, CD55, SRRD, QNG1, PNISR, TRIB2, AP1M2, SYNPO2, TRERF1, NME7, MED6, METTL3, TSLIG3C, ALOX5, LUM, FLNC, KMT2A, GRIPAP1, FGFR3, JMY, ZNF682, RADX, APCDD1, LARS1, LDLRAD4, TMEM132D, FOXD3, FAM168A, HNRNPC, SULF1, CYB5R5, TRIB3, UPP1, EIF4A1, LUZP1, MDFIC, CCDC91, CCDC150, SLCO4C1, TMA16, RIPOR2, DLGAP4, TDRD12, OVOL2, PDCD5, PTPRF, FAM20A, CYP51A1, OFD1, CYLD, PSMB2, CRYGB, SGSM1, INSIG2, AFAP1L1, ATP8B1, ABCG2, ZNF285, MECOM, SLIT3, SAMD4B, SOX9, POU3F2, GMPR, YAF2, NRDC, GNG2, PGGHG, PAX6, CDC42EP3, S100A4, ZNF354C, SRR, ITGA4, ZMYND8, STAM2, THBS1, IFT56, NAA25, C16orf54, S100B, NTS, LARP1, TP53, BST1, DOK4, ZNF827, TNIK, PTN, SLC16A9, MRPS23, HOXD3, SAMD13, BNC1, FLRT2, ZFAND6, SNCAIP, BNC2, DHRS3, ZMAT3, SMC3, FBN1, NOS1, TFAP2A, LRFN5, ACADVL, ADGRV1, RAB37, CDKN2B, SCRG1, RAB12, ARGLU1, DCX, LRRTM1, XPO1, CCNC, COL5A1, HPSE, PELI1, H2AJ, AP1G2, SPINK5, SNTG2, PLEKHH1, NABP1, ZC3H6, ZNF599, MSRB3, MED31, SLC12A9, PSMB4, SERPINB9, INIP, THAP6, NPIPB7, MARVELD3, HOXA9, ZNF567, PTGER3, TM4SF1, TPR, SDF2L1, CNTLN, C16orf89, HNRNPM, LRRC3B, HS2ST1, RAD23A, CHP2, NOVA1, IL4R, HOXC6, RFT1, FZD1, GART, ASH1L, SLC4A11, ALG5, CYTL1, SEL1L, CPED1, ZNF334, ZFPM2, PCSK9, ARID2, MTDH, IGF2BP3, MAP3K7CL, CCDC88A, IDI1, NOL4, ANKRD18A, RSPO3, TRIM59, FNBP1, EIF4A2, THSD4, PIK3CB, ADGRG6, C2orf76, C6orf52, SNRPA1, LEF1, ABCA1, CTNNA2, PREX1, DCAF8, ZNF254, CALHM6, NDUFAF7, MXRA7, HEYL, LIPG, KCNE3, CLGN, RGS3, RAB31, PPP1R14C, NOG, CYP26A1, DPP6, DDR2, EREG, PTX3, MYCT1, PCDH20, RAD51C, INHBE, VTCN1, USP3, DNAJC12, SREK1, ECHDC2, CYRIA, GREM1, ST8SIA1, CEP112, AGAP4, YKT6, MBD2, LRRN4, SPON1, TMEM220, EFNB2, UNC5C, IL21R, SMOC2, CROT, SLITRK5, SLC25A29, ZNF200, PCIF1, PECAM1, TBC1D9, GDA, NDUFS8, FANCA, CTTN, RAB18, ETV4, GPR176, ALDH1A2, SBF2, H1-2, MYB, GGACT, TGFBR2, SOX6, RBM26, COL11A1, TTYH2, SAMSN1, NFIA, ARHGAP42, CDK3, MLLT11, RANBP17, PCDHGA4, PLCL2, SFXN5, ART4, RGCC, STAR, TSC22D3, CREM, UBASH3B, UBE2B, FBXW12, NFAT5, LTV1, AKAP9, LPAR6, MED17, MYOCD, RHBDL3, STRBP, WIF1, NCALD, RHOB, RCAN1, CRIP1, ZNF439, ZDHHC22, OSCP1, SLIT2, RALGAPA1, RPL23, LSS, PRRC2B, PMEPA1, CYP2S1, SYNE2, PMP22, SH3TC1, PLPP1, ZC3H7B, VAMP5, SLC20A1, TMF1, PTCD1, PRKDC, NPY, SPEN, ZNF43, CHD9, PLPP3, DOCK11, USP18, UBN2, RBM8A, CD93, IFT70A, PSMB9, CXCL6, HAS3, EDNRB, GALNT3, SCD, MAP2K7, EIF4G3, STON2, NEFL, EPG5, ADGRL4, ATP5F1C, MME, PIM2, SLC10A4, ANKFY1, AFF4, CBS, LPXN, CHML, BMP7, SLC7A3, HHAT, ANO1, MAGEH1, DENND4B, IDO1, CNOT7, DRC11, PLCB4, FGFR1OP2, MINDY2, ATP6V0E1, RRP36, RPS15A, TBX3, GLTP, JCAD, WDR59, ARL17B, SAR1A, CLDN3, GRB7, WDR33, INPP5D, CRIP2, RBMS3, EMP3, GOLGA4, CFL2, MMP28, HOXA1, RAI1, MYO5A, RAB20, SELENOP, ANXA1, ULK4, AKR1C2, HOXB3, ZFR, ICAM2, KCNJ6, GNAS, FAT4, ANKRD12, ZNF518A, ERCC6L2, TRDN, ASXL2, NANP, SMPDL3B, UBE2I, H2BC12L, RPS15, SLC39A8, ACTN3, FCRLB, SP5, ITGA7, LMCD1, HOXB7, PGK1, CBR3, BBX, ZNF331, HSPB2, ATP8B3, SQSTM1, FEZF2, BTN3A3, LPL, CSAD, GOLGA8A, CLIP1, SMCHD1, CRYGD, NQO1, RBBP6, PRR16, ARHGEF10, TCF12, KRT18, LITAF, PSPC1, FOSB, RGL1, PIGH, NIPSNAP1, INSIG1, FRAS1, MRPS15, DKK1, INPP4B, PLA2G3, USP6NL, KATNBL1, LNX1, GPR107, BCHE, HOXC9, GLS2, VAMP1, CFAP300, CYCS, IL2RB, PSAT1, CCDC186, NPTX1, LCK, SFPQ, EZH1, UGP2, PFKFB3, NODAL, NMNAT1, DNMBP, CTSF, PDCD6, WNT3, RPL37, PIEZO2, RAB8B, ITGB6, USP9Y, COX6A1, MFGE8, KLHL4, GOLGA8B, PNLIPRP2, NDST4, UBR1, MAP2K5, TMEM158, MAP3K8, RBM25, EGLN1, AMIGO2, CDC14B, CLNS1A, TIA1, ENSA, SP3, DUSP10, SEMA6A, ERG, ZFP2, ELK3, MLLT3, SETD5, NIPAL1, SFXN3, PROS1, ROBO2, SAMD3, DPPA4, PDK4, ARK2C, SGO1, TDO2, TFPI, RIMKLB, ST6GALNAC3, CALN1, EEF1AKMT1, FOXF1, GFOD1, POGZ, MFHAS1, KCNG3, TEX261, KRIT1, PSME4, PRSS23, BIK, SRSF7, PRDM16, EPHA7, EOGT, USP49, MCCC2, GASK1B, NOX4, TMEFF1, SEC14L1, NSDHL, ADRA2A, ASMTL, ADGRL3, SLC25A23, DDX6, ZNF107, SLC25A51, U2SURP, BPNT2, JAG1, YME1L1, PTPRE, ITGAV, LPP, CD24, PHF21A, PRP4K, CCDC126, CARMIL1, PDZD2, GDF11, IL17RB, MDH1, SMG1, MDM2, DHRS11, PABPC4L, NAMPT, AQP3, VPS13A, USP34, PENK, LEPR, ZSCAN18, ZNF138, THRB, FBXL3, ARHGAP18, RBPJ, MSI2, CTTNBP2NL, MIS18BP1, SRGAP2, HOXD1, NDUFB8, HECTD4, LMAN1, CCDC18, TNRC6A, SRY, EXOSC1, SALL3, PPP6R3, THRAP3, FBXL16, MDM4, PTAR1, ZNF721, CEP19, TCHP, PTPN11, DHCR24, TUSC1, KANSL1, VPS13D, KCTD12, KCNT2, SOX1, RBPMS, PAQR6, MAOA, ZFP36L2, FOXP2, TACR1, ENPP2, SLC16A3, TMSB15B, BEX5, AEBP2, PIK3R1, FAM89A, ANAPC5, MAML2, TPM1, ZNF711, PLXNA4, NRN1, TOP6BL, SPAG16, ITPR2, SLC44A1, CFLAR, STEAP1, MAP3K20, PRKCI, HOXA7, PLEKHG4, RBM41, CDK14, LRRN3, ADAMTS6, CDC27, HECA, CRYAA, PWWP2A, OPRK1, DNM1, GPM6A, SLC7A8, RNASEH2B, ATL2, NUMB, MAN2A1, EPB41L4B, OTUD7B, PGAP1, BPTF, SRRM2, EML4, USP25, CHMP4C, CSRP1, REV3L, FGF2, ENDOD1, SIAH1, ZSCAN2, CUX2, ATP6V0A2, CDH5, AP5S1, TAC1, RASGRP3, ADAMTS9, CLEC11A, UBE2D3, DUSP1, VSNL1, TRIM36, GUCY1B1, TENT2, LRRC32, FAM161B, BCL6, LARP6, TSC22D1, RAB3GAP2, ZNF785, LYPD6, ATP2B1, SPP1, PARL, ZNF622, TFPI2, SMARCC2, TLE4, KIFC3, S1PR3, ETS1, GGA1, PFKFB4, DCBLD1, GPC3, ELP5, ELOVL2, COL15A1, PLA2G4C, CXCL2, PTK2, ID4, RWDD2B, PLPPR5, SYT11, EWSR1, H2BC11, RGMA, CBR1, LRPPRC, PSIP1, TYMS, EEF1D, RASAL2, SSR3, CDH2, GLCCI1, TAF13, TXNL1, CXCL8, TCF3, RORA, PRUNE2, NEK6, DAB1, LOX, CXCL1, FLI1, IQGAP1, GSAP, VDAC3, ST8SIA4, PSMB8, KRT222, EGR4, INF2, PCED1B, APLNR, ZNF638, RBM24, YTHDC2, PSMD5, L3MBTL1, TCEAL7, OXCT1, SYT6, IL11, RAB3B, ZNF577, TGFBR3, SGMS1, PRRT3, EMX2, GPC4, SOST, FDXR, POLI, MCFD2, PRKAA1, AURKC, TRIM73, ZNF70, CDKN1B, ZNF75D, HPGD, NEMF, PIF1, KCNK12, DSC3, QPCT, NASP, SPATA18, CALCR, GON7, SPARCL1, TBC1D32, ANTXR2, NPPB, TM2D1, ATPSCKMT, TLR4, MPZL1, LGI1, CDV3, ARMCX4, FZD10, KCND2, TMC6, LRRC55, ESCO2, TEP1, PDE4B, PGPEP1, ESF1, PRTFDC1, GLIS3, DLL1, CIB1, TLR3, UTP25, RGS13, AARSD1, NUCB2, TJP3, CCNI, TMEM45A, DNM2, ZNF207, ACVRL1, EXOC4, DOCK3, DCUN1D1, HOXD11, BCL7A, RIOX2, KMT2E, TOX2, RGL3, SEMA5B, ESCO1, PIK3AP1, VWA5A, GLRX2, AQP1, PILRB, LZTS1, CCL26, TRIM22, HTN1, ITGA9, CD46, PLA2G12A, TNFRSF10B, TNNC1, SCAI, BCAT1, MBTD1, TJP2, CD58, NRIP1, MLLT10, LMO3, GPLD1, NDST2, ADAMTS1, SMC4, PDE12, CNOT4, PRRG4, SKAP2, EOMES, FGFR1, DSEL, GLUD1, CEP68, SPATA17, IER3IP1, NDUFAF8, SBSPON, TIE1, FIGN, PHF21B, ALDH6A1, TMOD3, ZXDC, RASEF, IFI16, SLC40A1, DUSP6, CMTM4, ZEB1, CD1D, ZIC1, KIF9, MSX1, HNMT, EDA, ADAMTS5, HMGCS1, TRIM33, TMEM64, SKIC3, NIPBL, STRAP, KDM4C, DELE1, FAM161A, PLAGL1, SPG7, LUC7L, SLC6A6, NFATC2IP, NKTR, L3HYPDH, NEGR1, KAT6B, ACTB, ANKRD28, SLC26A6, EPHB1, ECPAS, MORF4L2, SOX2, PDLIM2, FUT4, NNMT, CNTNAP3, LHFPL6, RPP30, MT-ND6, ELAVL4, CALCB, FUS, CALB1, NPR1, CCAR1, ATRX, RNF213, GIGYF2, ACTA1, CMTM7, PRPF38B, PLOD2, PRDM14, HMOX1, UQCR10, GGH, MRGPRF, BCL11A, CALU, BDP1, RASGRP2, GCNT1, RBM15, KIFC2, HRAS, THSD7A, DAB2, JMJD1C, SHE, DPEP3, ZNF480, RGS5, ACTG2, MMP24, PLPPR4, LIX1L, PYM1, SPINT1, ZCCHC7, ALMS1, DHX36, CYB5B, CDH19, ME1, PABPN1, NLGN2, SAMHD1, NR5A2, MRPL39, RALGPS1, RIT2, ZNF804A, PTPN13, RPL15, G2E3, TIMP3, HOXA10, MDN1, UBE2H, GPBP1L1, PPP6R2, SIX1, N4BP2L2, LGALS8, SUPT16H, OR52A1, TBC1D15, PRDM1, ZCCHC24, PARP12, RNFT1, RET, CD47, SLC2A1, EFEMP1, GUCA1A, TAMM41, BNIPL, DHX9, KLF15, RNF182, SLC22A5, NETO1, LEFTY1, WDFY2, HNRNPA2B1, CHST9, CLDN4, SLC46A3, SFXN1, ZSCAN10, PCDH10, ANKRD45, TGFB1, CA13, FAM3C, FGF18, SETD2, TPP2, GPR37, SYNM, FREM2, CCNL1, CHSY3, PER3, FABP4, DCTN5, SCARB2, PAPOLA, SDE2, DEF8, PCMTD1, EGR2, TMBIM4, NFKBIZ, HOXA5, ERVH48-1, NLN, HGF, H2AC11, GBX2, LDHD, EEA1, NR1D2, TMEM67, LYPD1, MAP3K5, ZNF644, LRIG2, SMAD9, CBR4, FASTKD2, C2orf80, UGCG, MID1, NDUFB1, ATM, PHLDB2, ADGRE2, ADCY1, PPP4R3A, TRIM9, KCNMA1, DDB2, CDK6, MTRF1L, CSNK1A1, FAM110B, PDLIM3, GRPR, NEDD4L, RHOH, LPCAT4, TSPAN5, TMEM97, SLC25A27, CDC6, EPHA3, PATJ, RPRML, MANSC1, MACO1, BLTP3A, ZNF518B, SLFN12, HECTD1, GADD45G, WNK1, CRYZL1, HENMT1, THBD, LIX1, CLDN11, IGDCC3, DPP10, FOXO1, WASL, MAP3K1, RAP1GAP2, HIP1, GLIPR1, NAALAD2, PCDH8, RLIG1, MYLK3, PHF20L1, IL15, GPR17, APOLD1, IFIT3, SOX7, SPTBN1, SMAD4, CEP290, CHDH, NUCKS1, SRGN, OSBPL8, ACTA2, SLC6A16, BAMBI, BOD1L1, TGFB2, USP32, PID1, RPAIN, BCOR, HS3ST5, TMED5, NLGN1, SCAF11, CSPG4, KDR, ST6GALNAC5, NXT1, MAGI2, MEF2C, MCAM, TUBE1, GSDMB, WNT5B, SIRT1, MTFP1, PRKD3, GRP, MMRN1, SLC16A1, INTU, TGFBR1, PEA15, AFP, RTL5, HCN1, PLAAT3, SNCA, PTPRB, DPY19L1, ACAT2, LMO2, ENPP5, SLITRK6, SF3B6, ETV5, CA3, SMARCE1, RNF130, DKK4, RAB5A, SERINC3, CDK13, LAMA5, SMU1, BTBD6, PRKX, LINGO2, DDX60, ID1, TRPA1, PTBP2, DACH1, PRPS2, GDF15, UBE2J1, HELLS, NMNAT2, NSD1, TM4SF18, MACROH2A1, PDE7A, NLRP1, SERPINI1, PLD1, PSME3, TCEAL2, ALG13, LIF, IMMP1L, ACSM3, POMZP3, GDF10, DDAH1, CHODL, PCP4, B3GALNT2, PALLD, NRG1, FBXO15, DAPL1, ECSCR, FRMD4B, COL3A1, RBCK1, SCML1, COMMD7, LRIG1, ETNK1, CTHRC1, P4HTM, PLP1, DENND1A, MANEAL, WFDC1, MAP2, MESP1, GRHL2, SLCO1A2, SCN1A, COLEC11, IRX5, SLC16A10, HOXB9, DISC1, LDB2, FABP7, MAP4K4, MFAP5, CAPRIN1, CUEDC1, NCOA3, WWC1, NT5E, ADGRA2, EPHA4, PAH, CEP70, CLTCL1, SCG2, STOX2, ABCC6, GNPTAB, GOSR2, AKR1C1, RAB6A, SEMA3C, CRHBP, QKI, PRKAA2, USP9X, MRPS11, SLC38A9, DHRS9, DCT, FBXO17, KIF23, CALCA, PMAIP1, ASCC3, RUNDC3B, LENG8, ARHGEF3, NRP2, NUP153, OBSL1, ZSCAN23, GALNT17, CDH11, EIF1AY, CFAP68, NID2, PLA2G4A, GLMN, MPP1, NHLRC3, RTN4, PHACTR3, HS3ST1, DBT, RACK1, HTN3, MAP7, KMT2C, TAF6L, RFC3, RGS1, EGR1, PPP1R17, SRSF4, TNFAIP6, SHANK2, INSR, PRSS35, ANKRD36B, RBAK, ATF7, CCN1, METTL9, DOCK5, HAND1, BMP5, FARS2, RBM6, GALNT12, CNTN4, CCZ1B, TBXT, APOA2, SST, RCSD1, PIK3C2A, CLASP2, ALG10B, CC2D1A, AKAP10, MCPH1, MAN1C1, TOX, AK3, KLF4, ARID5B, CHIC1, VWDE, GABRA1, RIF1, GOLT1B, SLC47A1, STXBP5L, TOX3, LHX2, ZNF557, RAP2A, CNPY3, SYTL5, GRPEL1, NETO2, LYN, TENM2, MACC1, EIF3B, TARS1, EME2, ANKRD10, SEMG1, COX7A1, DNAJC7, ADORA1, GATA4, NSMCE4A, RASSF8, MORN2, SSU72, ADA2, SUGP2, ZMYM2, PWWP3B, PCDH9, DDX3Y, DGKB, ZNF326, ACOXL, ANO4, GAD1, MTHFD2L, CMKLR1, ARHGEF26, KLHL41, ITPR1, TMTC3, MBNL2, PCYT1B, ENTPD3, FOS, MSL3, DACT1, CCNL2, TRMT10A, H2AC6, PKIG, PHACTR2, NALF1, SLC17A6, SCFD1, LAPTM5, CDKN2A, SHROOM4, OTX2, PELO, TAGLN3, MED30, GJC1, DLC1, PDZRN3, CYTH2, AMY2B, PCDH7, MGAT4C, TWIST1, ALPK2, PRTG, RABGAP1L, SLN, EIF1, ZNF770, NR2F2, XKR6, ODF2, SYT4, IFT22, STK40, TRRAP, AURKB, MPC1, CELSR1, MACF1, LYL1, OGT, EEF1A1, MT1M, SETD7, SAMD5, RSPO2, GRHL3, SRPX2, TIFA, CACNA2D2, SNAP23, AGBL5, HAPLN1, ACADSB, FEZ1, PARVA, TRA2A, ATP1B2, RIPPLY3, QRSL1, CORO1A, RFTN2, TRIO, SNX5, EHMT1, PTEN, COMT, KATNAL1, MAP6D1, JAZF1, SLC22A3, EDNRA, MMP1, TNRC6B, IRX2, SENP3, PF4, HTR1D, HIF3A, DHCR7, FGFBP3, HEY1, ADAM23, TUT4, GCNA, CDCA2, ANKRD1, MYO6, RAB11FIP4, GLRX, SLFN13, PDGFRA, WSB1, DIAPH2, VEGFA, MASP1, PKIB, CER1, GGCX, SCAF4, ZDHHC21, PNN, CBFA2T2, IGFBP5, CDH6, SLC6A15, STXBP4, ZEB2, NUDCD2, FCF1, BBS9, HMGCR, PPA2, CA2, POSTN, MOB1A, RTN1, TNPO1, TPK1, SIPA1L2, CITED1, SERTM1, FUBP1, ABCD3, ELF3, NPFFR2, FZD5, BCL2L11, SRSF11, COL2A1, ARHGAP28, ERMP1, TSLP, U2AF1, USO1, PHLDA2, CDC14A, PPP1R3C, DCAF12L1, MCHR1, TCIM, POLQ, SLC2A6, MRPL52, DENR, TMEM88, ASXL3, BOLA2, PRKAR1A, CD300A, FN1, GFRA1, IFIT5, BRK1, KYAT1, RESF1, CPEB2, ZNF436, AP3B2, DYNLT3, VCF2, KLHL6, GPRASP3, KIFAP3, RIOK3, SESN1, SSBP1, GBE1, PUS7L, EGR3, SPIB, MAN2C1, RGS16, TAF15, SERP2, BTG2, ZMYM5, PDLIM7, RPL31, PHLDA3, CFDP1, ZFAND5, FOXF2, SFT2D1, SPRY4, PLAT, PPIA, TOP1, ARF1, FNDC3B, GARIN5A, PAX3, RBKS, ZSCAN5A, ATP7A, SLC25A36, SYT1, GABRP, CNIH3, USP22, PAPLN, CSPP1, MAP2K6, TMEM100, NRG3, CIRBP, YPEL1, GATA2, SYTL2, LRAT, PTCH1, AIG1, RHOJ, IWS1, HTR7, AP1S2, BICD1, KLHL24, ERBB3, HDDC2, MTSS1, ARRDC3, SEC22C, ARHGEF10L, ISM1, RNPC3, MMRN2, CLC, ACOX2, HMCN1, TRMT13, MTBP, NSUN7, VPS8, ODC1, CADPS, LIPA, NAT2, CXCR4, SORBS2, SENP6, PPP1R9A, TMEM178A, GYPC, GIP, LGR4, GJA4, NF1, FAM43B, FAM120A, RASSF4, KANSL1L, WLS, MED14, NUP210, KCNAB1, SFRP1, AFAP1L2, VPS37A, DHFR2, DDX17, KRT7, H4C4, TMEM267, DUSP5, ARL4C, KLHL14, FILIP1, ATAD5, ATF7IP, ADAM12, BAALC, PITX2, SNAI2, TACSTD2, PAFAH1B2, RSRP1, SPINK2, DNAJC21, TCERG1L, PPP2R5C, RNASEL, FGD4, GLG1, HOXC10, DEGS1, PRR14L, CDX2, NUP160, TGM2, GDF3, CREBRF, ZNF703, PTPN9, ADRB2, ABHD12B, TIMM8A, VTI1A, RGN, ANGPT1, DPH3, SIN3B, NGFR, CBLC, CGAS, GLS, JUN, ZFYVE16, KBTBD8, CES1, H2BC5, TMEM204, CDK2, SYN3, DPM3, STX16, PEX1, FIBIN, UROS, MYO10, CCDC167, MMAB, RLN1, PROCA1, LYSMD1, CLEC1B, SEPSECS, ARAP2, SCNN1G, RFX4, GJA5, SDSL, RPL14, TMEFF2, GARNL3, ARHGAP23, PLEKHG4B, TEX14, WAC, AASS, HHLA1, BMPER, GAS2L1, RALGAPA2, HNRNPD, LHX1, DLK1, PRODH, SYNJ2BP, FBN3, DCUN1D4, C3orf70, TTLL5, TEK, LIMCH1, ITGA8, FOXP1, SKIC8, NRBP2, HELQ, DLG1, GRAMD2B, CHRNA9, YTHDC1, TTC17, STMN2, SCG5, TIMP4, KCNQ5, MARCKS, UTRN, ROR2, PDGFD, RPRM, TMEM14A, NEDD9, YLPM1, COL14A1, TAFA5, NEFM, TERF1, MRPS25, EP300, FRAT2, CDKN1A, HEG1, COBL, SYTL3, ROR1, LURAP1L, IL6ST, CPT1A, TSPYL5, IRAK1, AMER2, RAB3IP, HOXD4, GNG11, TFDP1, LTAP1, XRCC5, VEPH1, EGFLAM, NUAK1, SYNPO, SLC1A4, HOXA3, PCBP2, SF1, RPS27L, ENY2, FANCM, EVI5, FGFR2, ITPRID2, TMT1A, HOXB6, VPS13C, BEND5, RBM5, TLL2, NRK, CCN4, NOL4L, UCHL1, EP400, PAG1, ZNF502, ACOT4, TCF7L2, IKBIP, MINDY1, PRRT2, ZNF239, CAPZA2, FBN2, RPL10, OGA, TMOD2, ZAP70, RARA, WDHD1, DNM3, MICAL2, LRATD1, GAS7, MDFI, NCAM1, SEC62, IPO9, LINGO1, RXYLT1, MOV10, BBOF1, HOXC4, EVA1B, GPR83, PLXND1, PDE4D, FDPS, GSTM3, CHPT1, STARD4, DNER, HOPX, HPDL, MKLN1, ANKRD6, TNFRSF11B, DHRS2, RIPOR3, ASPM, GPR155, ARHGDIB, ZFP36, PTGS2, FAS, CELF2, RPS11, TMEM255A, FKBP7, EIF1AD, UGGT2, ATXN2L, ATF6B, F2RL2, KIF13A, SORL1, FRA10AC1, ZNF44, SNRPN, ZNF322, CPZ, KDM6A, FMNL2, RDH10, C8orf33, HOXA13, LRCH3, HOXD10, ELAC1, ZNF473, FOXD1, ZNF578, ENC1, LSM14B, CD79B, FXR1, ANKRD36

Column: gmb-35-3-693-suppl1.xls-genes_differential_expressed-Unnamed_94
Caption: derived from the same laboratory and donor animals of the same sex (Table 1). **Table S1 (Supplementary material)**
Genes (784): CCSAP, LIMCH1, ZNF721, SHISA3, UBR5, FGB, ATP8B1, ADK, FLNC, LRRC4, MNS1, MBD2, GDF3, KLF9, ZNF560, DUSP4, IFI6, PDGFRA, CMYA5, ALG13, CFLAR, SERPINB3, COX5A, NNMT, ZNF177, EDNRA, PRRX1, RAB27B, TAFA5, EREG, CREB5, HES4, TRIM73, DLC1, BNC2, PRPH2, VEPH1, RPL27A, WDHD1, RASEF, RPL13, DCAF12L1, EMP1, MYCL, CD36, STAMBP, RAB6B, TTC7B, ING3, DMXL2, RASGRP2, EXD3, TIMP4, MAP2K2, COL6A3, SLC16A3, ORMDL1, EIF4B, RASSF4, VAMP4, CENPN, CPT1A, LCORL, CH25H, MAN1A1, NEFM, MAP7D2, KIZ, ERLIN2, SNX5, DLX2, MYOCD, CALD1, RIN2, VMP1, RAD23B, SLC2A13, IDH1, TTC3, GLUL, REEP3, MED14, FAM3C, LOX, TICAM2, PDE6D, ZNF83, UAP1L1, PAPPA, OGT, TUT4, CNOT3, HESX1, LEPR, FAT3, RIMKLB, BCL2L10, CILP2, FAM24B, VPS35, ZNF280B, ZNF207, RBPMS, CALCA, AOC3, PRKCI, DUSP2, CGAS, WRAP73, MCTP1, TFPI2, ARHGAP29, LHFPL4, EDNRB, ZFP57, PGPEP1, FBXL4, RTKN2, SUCLG2, GRAMD1C, ZNF208, EPRS1, CTCFL, VTI1A, SALL3, USP6NL, SIAH1, OBSL1, ZFYVE16, MCHR1, NLGN4Y, FUS, AIG1, ST8SIA3, ISYNA1, PON3, PLA2G2A, CCDC125, EFEMP1, TLCD4, CXCL6, HNMT, PDK4, CRYZL1, ELP5, C18orf54, ZNF397, JCAD, NT5E, ZFHX3, KLHL4, PRICKLE1, PDCD4, TMA16, MBD5, HSD17B12, PTGS2, KCNH5, TM4SF18, NLRP12, PSMB4, RND1, DLL1, ATF7, SFXN1, CYLD, STX16, PROM1, BTN3A2, NPFFR2, MMP2, LOXL2, SP100, SRSF11, EVI5, GNAS, BEST1, BBS2, WDR17, MIPOL1, DACT1, DNAH5, BGN, RWDD2B, SSR1, STC1, CYBRD1, RECK, MBNL2, AP5M1, AGPAT5, CCT6B, CCDC169, ABHD12B, OFD1, RB1, CFTR, LMCD1, NAAA, RNF213, ABCA5, STK3, PXMP4, CRYAA, PUS7L, SERP2, SYCP2L, NR4A2, ZMYM5, MACROH2A1, CST1, PTGR2, CDKN1A, IGFBP5, HTR2C, CABP7, MAGI1, SLC40A1, DAPL1, DCN, DYRK2, HSPB2, LUM, LTBP2, CEP70, GLMP, DPEP3, BTN3A1, C3orf70, ADCY7, CBL, AGAP4, MOCOS, EFS, DBT, ARMCX4, LRRTM1, ZNF587, EXPH5, ESCO2, ZNF492, SLC68A1, LTB, SERPINE1, SLC1A4, TCIM, NUMB, CTHRC1, LY75, SLC30A1, PHTF1, PHF21B, ITGB8, DSC2, TAF15, CST11, FGFR2, DCLK1, PTX3, TSHZ1, ADAMTS18, MVP, ITGB1BP1, RPL31, ALG10B, GRK5, API5, CYTH2, SMC4, NUP214, PGGT1B, IRS1, HTRA1, HMOX1, TMF1, UBE2L3, NETO2, GAD1, ZBTB24, RSRC1, ARRDC3, UCMA, PALS1, TCAF1, WWP1, C12orf76, ZBTB41, ARIH2, NDUFAF7, DZIP1, RPS11, S1PR5, CYCS, YTHDF3, RBIS, SOX12, STYK1, WDR6, RAPGEF5, PKIB, TUSC1, WSB1, TAF13, GLYATL1, RNASE4, RAB3IP, HSF2, TEP1, B3GALT1, YPEL2, LDAH, UNC5A, SRSF3, P4HA2, NES, SLFN13, AQP4, LRRC17, TIMP3, COLEC12, SOHLH2, ZNF280D, EPAS1, KLHL24, NRP1, MXI1, CCL2, FKBP4, MPPED2, NRP2, SLC39A4, YPEL1, ALKBH3, HMCN1, GPX8, CDV3, BCAT1, VPS37B, PGGHG, TMTC1, KANSL1L, PCDH7, TRAK2, ACSM3, QDPR, NDUFAF6, EIF2AK4, QPCT, CHD9, ZNF462, SNAP29, ARHGEF26, ZNF814, MATN3, TBC1D32, PRSS8, UBE3D, SMAD6, CLDN11, DOCK10, EMX2, NAV3, ADAMTS19, LPCAT4, RAP1GAP2, VPS13A, LONRF2, NR2F1, MACC1, SYNCRIP, XPNPEP3, MFN2, SYT4, GKAP1, CDC42EP5, KATNAL2, KCTD12, LRFN5, ID2, LYSMD2, DCX, PPP1R16A, NLRP7, MOV10, COL7A1, FAM114A1, DDAH1, ANKRD10, SYTL2, ERP27, FGD4, CTNNA1, MBP, NPIPB7, PDZK1, HHIP, IGFBP7, GAP43, SFT2D1, ANAPC5, CALB1, RGN, GSTM3, SRGN, ETNK1, TAFA4, KANK4, PURG, CDK19, POU2F3, NTAQ1, RGS4, JUN, AGA, DNMT3A, ZFP36L2, DTNA, PPP2R5C, SCG2, UQCC6, PCIF1, GPATCH2, ISL1, RASGRP1, IRX3, LTAP1, TOP6BL, ZEB1, CFAP20DC, LUC7L, TESMIN, NR3C1, CARD8, TYRP1, PSMG3, LRRC8B, RC3H2, N4BP2L1, MAF, LRP12, FAM76A, LARP6, LARP4, TRPC6, RPGRIP1L, SEPSECS, CXCL8, JAKMIP2, CTSF, ACADSB, ASMTL, DCTN5, TGFBI, SMIM3, CYP2S1, GNA14, SYTL3, MPI, MEGF10, C6orf141, NFE2L3, COMMD10, SPECC1, CREBRF, CPED1, SSTR2, YIPF4, FKBP1A, AFP, CBR1, F2R, SNX16, CBS, CD59, HMG20B, TP53I3, SLC25A21, LYSMD1, RCOR3, BST1, LSAMP, WLS, KIF17, SCOC, ALPL, PRRG4, SEMA3C, MRAP2, PYY, TRRAP, L3MBTL1, FREM2, HSDL2, CTBS, NEDD4L, RC3H1, KDM6A, RTP1, JMJD1C, AGFG1, FRAS1, ACSL4, NAIP, STON2, PLPPR4, GRHL1, RAB2A, EIF1AY, FGFR1, DNAJA4, SLC25A18, RLIM, METTL27, SPP1, MSX2, HNRNPH2, ITPKB, HAPLN4, SPINK5, PACRGL, POLI, C5orf24, OXCT1, CDH11, SLC6A16, PCMTD1, PDLIM3, NUMA1, LIFR, RHOBTB3, TNFAIP6, KLF7, PCDHB16, ZNF572, BTBD8, ANXA3, INHBE, PAIP1, RBM8A, SUPT16H, CALML4, SERTAD4, MAGEA4, ICE2, DPP10, ARHGEF10, EPHA4, CNTN2, THSD7A, IRAK1, HAND1, CR1L, ANK2, EPHB1, CPS1, MGLL, MX1, CDC14B, CCDC88A, SRPX2, PLCB1, CR1, MSI2, SMU1, TMEM187, QRSL1, HNRNPR, TFAP2A, GIGYF2, DENND2B, PPM1K, CAPZA2, KIFC2, MLF1, DIDO1, SLC7A11, CD40, GLS, CAVIN3, ZNF257, RADX, SNAI2, APOB, NUP160, GSTM1, CHRNA9, BMP4, SERPINB4, ZNF558, SHLD1, ADGRL4, ZNF678, B3GLCT, ANXA4, BTG2, TAF6L, WIF1, PILRB, ATF5, H1-1, MORF4L2, BTN3A3, SDCCAG8, RBM24, PRPS2, HAPLN1, TRPM6, ZC3H6, MMP16, MYBL1, TMEM170B, HENMT1, ABCD3, TXNIP, MRM3, TYW3, COX7A1, GSTT1, STON1, FOXC1, ERVH48-1, OGFRL1, TFPI, SYT11, SLC35A1, TYSND1, THAP2, LIX1, TMEFF1, TMEM68, PATJ, ESYT2, JMY, SOCS3, MAN2C1, CLDN3, PLTP, FBXO6, NPEPL1, MCOLN3, HHLA1, TMEM220, SFPQ, TSPAN12, ACTN3, FAS, ENPEP, SLC41A2, TBC1D23, COL1A2, SPIB, MCAM, SSU72, SCAF4, MSX1, CNKSR2, CAMTA1, VTCN1, GSDMB, ZCCHC10, HIBADH, CXCL5, DCT, GABRP, CLK4, COL5A1, RHOH, SNTB2, NPY, GATA3, HLA-DMA, PAAF1, PEX6, PPA2, HEY1, SEZ6, GEM, SUPT20H, TFDP1, WIPI1, ITPRID2, TUBGCP3, DGKI, ETS1, TEX14, TNIK, NTF4, OPN3, HUS1B, YBEY, LAMP5, ANO1, CFAP97, LHX8, ZNF502, ENPP2, DIS3L, ELAC1, GATM, HS3ST2, IDO1, NIBAN1, TMT1A, ANKRD13C, CARMIL1, COL1A1, DRC11, QKI, ZFP36L1, FILIP1, UACA, RPP30, SEMG1, NADK2, DLX1, ZNF662, ST6GAL2, BBS9, TMEM43, WIPF1, CRHBP, CTTN, PPP1R9B, DCUN1D1, ARHGAP28, PDE4B, TAC1, GNG7, IGF2BP3, LRRC41, METTL6, NR2F2, TRIM4, ZNF160, PM20D2, PSMB2, MMP1, SLC6A15, RNF144B, NLRP2, MAB21L2, RIGI, ACTRT3, RSBN1, SLC38A4, PRKAA2, FGF1, TLE4, DELE1, ZSWIM7, TNFRSF11A, PCDHB10, C1orf53, ATP8A1, EPHA7, LPL, RASAL2, GNAL, PLAUR, COL3A1, METTL21A, PSMD5, ABHD6, EIF1, ENY2, COL6A2, RPL23, KIF13A, FN1, SIX1, QNG1, PPP1R17, ITGB6, INO80D, GLIPR1, G3BP1, BMP2K, TM4SF1, ARRDC4, KICS2, TP53BP1, GREB1, SCARA3, N4BP2

Column: gmb-35-3-693-suppl1.xls-genes_differential_expressed-Unnamed_99
Caption: derived from the same laboratory and donor animals of the same sex (Table 1). **Table S1 (Supplementary material)**
Genes (823): HS6ST2, TGFB2, ERC1, SGO1, ELAPOR2, OPN3, EOMES, EPRS1, LRP2, DTNA, EIF4B, ESYT2, SYT4, HDDC2, FN1, GASK1B, MCTP1, MPI, CHGB, ZC3H12C, PTGER4, USP31, COLEC12, PXDC1, MAPDA, ADAMTS19, LDLR, GART, USP45, MTG1, LARP6, ATL1, XPO7, ERBB4, JUN, BACE2, SYTL2, PRRX1, CBL, GDF15, DLX1, GLT8D2, ST8SIA3, DCAF12L1, EFEMP2, PCNX1, COL6A3, TPGS2, NTN4, LHX2, CDKN2B, TAFA4, ERMP1, METTL21A, CYCS, CNOT6L, MRPL43, DMXL2, QDPR, EFNA5, HSD17B12, PITRM1, PCMTD1, PLAGL1, ELAVL3, FAM24B, SMIM43, MATN3, EPAS1, TNFAIP6, STIP1, CAPN6, KCTD12, MSX1, SOCS2, HS3ST5, NIPSNAP2, C6orf141, KLHL24, IDH1, ZNF280D, EVI5, BTBD8, KANK4, RNASE4, HIF3A, TMA16, RUNX2, ARRDC3, OGFRL1, EIF3C, TM4SF1, FAM149A, ID4, GSDMB, TICAM2, ARL17B, SIGMAR1, PRTFDC1, MAGEA4, SHISA3, RHOU, PTX3, RIN2, ZFHX3, PPP1R16A, KLF6, CALB1, AGPAT5, EREG, SP100, LTBP2, MBNL2, IGSF5, HMCN1, TMTC4, CXCL1, SMU1, TP53I3, NR4A2, HAND1, GSTT1, PWWP3B, MMP16, H1-0, JAG1, CALCB, CNTNAP2, PPP1R17, C12orf76, GATM, ZNF177, PKIB, TESMIN, TCEAL2, CCNL1, PCDHB10, COX7A1, TRIM73, LIMCH1, CD47, NNMT, SLC2A13, CDH6, HLA-E, FLNC, EIF1, TMEFF1, DPP10, MAP2K6, SIX3, MCHR1, NUMA1, STX16, CILP2, RBIS, DYRK2, EPB41L3, ADCY7, LGI1, SNAPC3, PDGFRA, H2AC6, CDC42EP5, REEP3, POU3F2, KCNN2, OXCT1, ABCA1, CXCL8, NSD1, EGR2, CAPG, LY75, NRP2, TRPC6, AMDHD1, ST3GAL6, CTCFL, DNAJC24, EDNRA, LRRC41, TAC1, APOA2, STK33, SOX11, COL4A1, CPEB4, PSME4, MAGEH1, DND1, UBE2L3, PTGR2, PRKCQ, LRRC3B, C9orf40, SLC1A4, TGFBI, FOXQ1, KCNH5, IRAG1, PLPPR4, DUSP6, PON3, NAALAD2, ARMCX4, ZNF630, PCDHB5, KIFC2, LOXL2, SPIB, SLC67A1, DZIP1, SF1, KANK1, EDNRB, CGAS, GLB1L3, SLC60A2, HSPB2, TLE4, ZNF850, DSC2, SCARA3, RASSF4, PSMB4, SYNC, ZNF248, AIG1, ABCB10, TIMP3, BST1, CENPN, PTGS2, RFESD, MPPED2, GKAP1, CHEK2, ARHGAP15, CD59, MAB21L1, LPAR6, GLUL, HIBADH, SLC22A3, WIPI1, TMT1A, SPP1, CYTH2, F2RL2, PATZ1, ALDH1A1, ELAC1, MACROH2A1, CCDC66, MAP7D2, SUZ12, DLK1, NR3C1, COL1A1, SPECC1, SIRT4, FILIP1L, GARNL3, SLC22A5, SDHAF4, BNIP3, SERPINB4, MAP2, MAP1A, EIF2AK4, TOGARAM2, ZMYM5, ASMTL, PDE4B, TSPAN7, NRG1, CPED1, IKBIP, UQCRC2, CD44, YIPF4, RAP1GAP2, YPEL1, ARID5B, SOHLH2, THRAP3, DCLK1, PRTG, WDR4, CDK10, MAN1A1, RPL23, BRD8, PSD3, STOX1, ID2, COL6A2, ADK, PGGT1B, ANK2, NUDT7, NFATC1, PRKAA2, IZUMO2, ZNF610, ERVH48-1, PLCB1, DPPA3, SLC25A21, TEX14, CALCA, SLC24A3, STAU2, LIX1, HAPLN4, ZNF83, HHLA1, SCOC, HLA-A, SCAI, ANKRD10, FAM20A, AHRR, STEAP1, OBSL1, SORBS2, SLC14A1, HESX1, TMEM170B, LGALS1, SYK, ZFP3, GAD1, SLC40A1, PPFIBP1, DCX, CCDC125, ACADSB, ERAP1, MATCAP2, ENPP2, LPCAT4, COL5A2, CRYZ, LIFR, ANO1, NTF4, HLA-DMA, BCL6, CST4, CITED2, ATP8B1, SYN3, SRGN, MBD2, LEPR, HHIP, H1-1, NUP214, HPGD, ZFP36L1, MMP1, ACSL1, PGGHG, DEPTOR, INO80D, WSB1, TRRAP, PBK, COX5A, WDR72, GSTM3, LAPTM4B, RNASE1, ASAH1, IRF6, NUP160, CCDC169, MAP6D1, SLC10A4, KLF7, AP5M1, DHRS2, NIBAN1, EIF1AY, SMAD6, PHLDA1, ZNF506, PSMB2, C3orf70, ETNK1, SHISA2, TRIM4, CFAP20DC, HOXC6, ATF5, MGLL, HLA-DPA1, API5, PLTP, SPINK5, EML1, FAM114A1, LUM, FRAS1, NLRP2, PILRB, TNFRSF11A, SLC7A11, FBXO17, MYLK, DLC1, LYSMD2, ARHGAP29, FKBP4, CAMTA1, PCDHB15, NAIP, TRIM59, ZNF280B, EMP1, ADA2, ADAMTS5, PAIP1, EEA1, IL10RB, KLF9, ARRDC4, ZFP36L2, P4HA2, SNAI2, IDO1, PROM1, RASEF, RWDD2B, ZEB1, TMEM254, FANCA, THBS1, FZD8, VPS35, PDK4, BTN3A3, DUSP1, FOS, NRP1, PAAF1, CARMIL1, CTNND2, ENY2, COL1A2, COL3A1, TYRP1, MVP, CPEB2, GLIPR1, PCDHB16, LHX8, IRAK2, TFDP1, JCAD, COL5A1, SLC18A2, CRYAA, RADX, TFAP2A, FAT4, SLC6A15, SOX12, MOXD1, RGS4, IGFBP5, ACTA1, PMAIP1, EPSTI1, DOCK10, EFEMP1, COX6A1, FRMD5, RBM33, ANAPC5, CAT, TSHZ1, SERP2, EPHB1, ARFGAP3, ATP5F1C, GEM, DLX2, RIMKLB, STON1, RPS11, EPHA4, MMP2, HSDL2, PRRG4, MACF1, ZBTB41, GARIN1B, ATXN3, TRMT10A, MYOCD, DNAJB4, RAB3IP, ETS1, POU2F3, DCXR, NR2F2, LAMA4, MX1, TBX3, BTN3A2, RBM6, TTC7B, TWIST1, GATA6, HINT3, SSU72, ANXA1, ZNF721, MALT1, IREB2, RDH11, MGARP, EXD3, ARHGEF26, METTL27, MAF, TMF1, TNS1, ABHD6, F2RL1, KLK8, KANSL1L, ZNF565, SYT11, SLC16A3, PLAUR, EFHC2, ARIH2, STK4, VTCN1, GADD45B, PDCD4, CST1, NADK2, CCSAP, SLCO3A1, ACTRT3, GABBR2, DOCK11, ALKBH3, CCDC81, RCOR3, COA1, GDAP1, CCL2, MCOLN3, FOSB, CREBRF, FRZB, TPM2, PSPH, LAMP5, TTC3, RPP30, ZHX1, EIF2AK1, ITGB6, CDH11, WDHD1, TAFA5, KICS2, N4BP2L1, CRHBP, TIMP4, AMER2, ZNF587, SIX1, HHEX, SYNE4, C5orf24, DIDO1, TMEM132D, SCG2, SPATA18, LOX, NFKBIZ, FAS, LRRC17, CBR1, PRSS8, ITPKB, LRRC4, DDX3Y, SLF2, GSTM2, TBL1X, LCORL, CH25H, TMTC1, GSTM1, STAMBP, CDKN1A, FOXC1, UBASH3B, ENPP5, KLK10, LONRF2, CYBRD1, HTR2C, PAPPA, NDUFAF7, ALPL, NDUFAF6, SRPX2, NPNT, CR1L, CDK2, ORMDL1, PRICKLE1, ERLIN2, IGFBP7, CD99, CCN1, ITGB8, NT5E, RHOBTB3, IL1R1, CADPS, MEGF10, CXCL2, FABP7, COL12A1, SOCS3, RAD51C, RPL31, MICB, VEGFC, GPATCH2, BHLHE40, BGN, QSER1, GATA3, LINS1, SLC44A5, PCDH7, SYCP2L, LUC7L, STK17B, GIGYF2, NLRP7, ABCA5, BTG2, SLC30A1, MNS1, FBXL4, NCOA5, RBPMS, NPEPL1, POMZP3, SNRNP200, NAAA, SERPINB1, CRLS1, TXNIP, THAP2, APAF1, KLHL34, ZNF334, AK7, SYNE2, TSPAN12, SNX16, MYOF, SEMG1, PURG, HNMT, WNT5A, UBR5, CHD9, PCDHGA10, ADGRL4, SLC38A4, HTRA1, WIF1, SSTR2, THSD7A, STK3, HENMT1, ACSL4, VAMP4, ZNF814, PPM1K, DENND2A, CARD8, USP10, TACR1, ATP8A1, NPFFR2, ADAMTS18, PRXL2A, ROR2, COMMD10, MAB21L2, SUSD5, KIF1A, MPL, BEX5, NRIP1, ENC1, PRSS35, HMG20B, NAV1, SNAP29, CER1, CTBS, NR2F1, COL6A1, MAP1B, CLDN11, MOCOS, MT-ND6, SMAD4, ITPRID2, NUMB, NPTX1, CEP70, ZCCHC10, PDLIM3, USP6NL, TASOR2, G3BP1, RRAS, S100A11, DRC11, SNAP23, HTR7, MLF1, TIMM22, GFM2, NPIPB7, DENND1A, DSP, ANPEP, LTAP1, GRAMD1C, ABCD3, DUSP4, EPHA7, USP51, CTNNA1, CXCL6, HNRNPR, SNTB2, CYP2S1, GABRP, MED14, CPS1, TAF13, LRRFIP1, PSMD5, CFTR, HSPD1, WWP1, ZNF654, SSR1, GLS, SEC16B, PRUNE2, DCT, PPP2R5C, DLL1, OGT, RNF213, CFAP95, HAPLN1, ENPEP, VPS37B, ANGPT1, POSTN, GRK5, ECM1, ELK3, ACSM3, DHRSX, SERTAD4, C1orf53, OLFM1, VEPH1, ATF7, ZNF560, TMEM80, SGSM1, GNG7, BHMT, COL7A1, EGR1, AQP4, STAG1, PSMG3, P4HA1, WIPF1, SLC25A18, TMEM68, H2BC21, TCIM, QNG1, ZXDC, TMEM220, L3MBTL1, PEX6, LDHD, FBN2, TAP2, TMEM45A, SEMA3C, NTS, SRSF11, ANG, DBT, RAB6B
